Paper: PMC10804933 (part 3 of 19)
Source: Rummagene, which extracts columns of genes from supplementary tables. Genes are given as human symbols even where the study used another organism, and not in the table's order.

Column: mmc1.xlsx-Table_S7-Unnamed_25
Genes (1173): ABCA2, ABCA3, ABCA7, ABCC1, ABCC10, ABCC11, ABCC6, ABHD6, ABRACL, ACACB, ACAP3, ACD, ACMSD, ACOT7, ACRBP, ACSM6, ACTL6B, ADAMTS13, ADAMTS7, ADAMTS8, ADCY1, ADCY10, ADCY3, ADCYAP1R1, ADD2, ADGRG2, ADGRL3, ADPRHL1, ADRA1D, ADRA2A, AFAP1, AFF2, AFF3, AGAP3, AGBL2, AHDC1, AHNAK2, AKT3, ALDH1B1, ALDH5A1, ALKAL2, AMBP, AMER1, AMH, AMIGO1, AMN, AMOT, AMY2B, ANGPTL5, ANK1, ANK2, ANKDD1A, ANKEF1, ANKH, ANKRD13B, ANKRD34A, ANKRD36, ANKRD36C, ANKS1B, ANO10, ANO8, AOC2, AP1AR, AP1S3, AP3B2, AP3S1, APBB3, APC2, APCDD1L, APLP1, APOBEC4, APP, ARFGEF3, ARHGAP21, ARHGAP33, ARHGEF10, ARHGEF3, ARL13B, ARL17B, ARPP21, ARR3, ARRB1, ARSF, ARTN, ASAP2, ASB6, ASIP, ASNS, ASPNAT, ASXL3, ATAD3B, ATP11C, ATP13A1, ATP13A2, ATP13A5, ATP1A4, ATP6V0A2, ATP7B, ATXN7L1, ATXN7L3, AUTS2, B3GALT1, B4GALNT1, B4GALNT4, B4GALT5, BACH1, BACH2, BAIAP2L2, BAK1, BANK1, BAP1, BASP1, BCAP29, BCL11A, BCL2, BCL2L11, BCL2L15, BCL7A, BCORL1, BCR, BEGAIN, BHLHE22, BICDL1, BLACAT1, BLID, BLOC1S3, BLVRA, BRSK2, BSCL2, BSN, BTBD10, BTBD8, BZW2, C19orf81, C1orf115, C1orf21, C1orf226, C20orf204, C22orf23, C8orf89, CACNA1B, CACNA1E, CACNA1H, CACNA2D1, CACNB4, CAMK2B, CAMK4, CAMKV, CAMSAP3, CAP2, CAPN14, CARD18, CARMIL2, CARMIL3, CASKIN2, CATSPERQ, CBFA2T2, CBLB, CBS, CCDC110, CCDC154, CCDC177, CCDC192, CCDC38, CCDC71, CCDC71L, CCDC81, CCDC88C, CCDC91, CCL27, CCNYL1, CCSER1, CD101, CDH11, CDH12, CDH4, CDHR3, CDK15, CDK5R1, CDKL5, CDRT4, CELF2, CELF3, CELF5, CELSR2, CELSR3, CEND1, CENPW, CEP126, CEP170, CEP170B, CEP76, CEP85L, CERS3, CFAP157, CFAP161, CHCHD3, CHCHD6, CHD3, CHL1, CHN2, CHRD, CHRNB1, CHRNB2, CHST10, CHUK, CIC, CILP, CITED1, CLCN2, CLDN10, CLEC18B, CLMP, CLN8, CLP1, CLUL1, CLVS1, CNKSR2, CNOT12, CNOT8, CNR1, CNTN2, COG5, COL14A1, COL9A2, COL9A3, COLQ, CORO2A, CORO2B, COXFA4L3, CPE, CPLX1, CPT1B, CPTP, CRHR1, CRIP3, CRMP1, CRYGS, CTC1, CTDP1, CTDSPL, CTIF, CTNNA2, CTRL, CTTNBP2, CTTNBP2NL, CTU2, CUX2, CUZD1, CXADR, CXCL13, CYB5R2, CYP2D6, CYRIA, DAB1, DACT1, DAGLA, DBN1, DBNDD1, DCC, DCHS1, DCLK3, DCLRE1B, DGAT2, DGAT2L6, DGCR6, DGKE, DGKQ, DHCR24, DHCR7, DHX37, DIP2C, DIRAS1, DISP2, DISP3, DLG2, DLGAP2, DLK2, DNAAF8, DNAH10, DNAH17, DNAJB5, DNAJC14, DNAL4, DNASE1L2, DNER, DOK5, DOLK, DOP1B, DPT, DPY19L1, DPYD, DPYSL2, DPYSL5, DRAXIN, DRC5, DRICH1, DSCAM, DTNA, DTNB, DTX1, DUSP22, DYNC1I1, DYNC1I2, EBP, EDA, EDIL3, EEF1A2, EEF1AKMT4, EFCAB10, EFR3B, EIF4EBP3, ELAC1, ELAPOR1, ELL2, ELOVL6, EML1, EMX1, ENO4, ENOX1, EPB41L1, EPB41L3, EPHA3, EPHA5, EPHA6, EPHA7, EPHB1, EPS8, EPS8L2, ERC1, ERC2, ERFL, ERICH1, ERVH48-1, ERVMER34-1, ESPN, ESRRA, ESYT2, ETFBKMT, EXOC2, EXOC4, FAAH, FAAP24, FADD, FAM107B, FAM110B, FAM117B, FAM124A, FAM131B, FAM13A, FAM20C, FAM53A, FAM89B, FASN, FASTKD3, FAT2, FAT3, FAT4, FBN3, FBXL14, FBXL16, FBXL19, FBXL2, FBXO36, FBXO44, FDFT1, FGD4, FGF12, FGF13, FGF22, FGF9, FHDC1, FHL1, FIMP1, FLRT2, FMNL2, FNBP1L, FOXG1, FOXO6, FRMD3, FRMD4A, FRMD4B, FSD1, FSD1L, FTCD, FTCDNL1, FUT6, FUT8, FXR2, GAB2, GABRA6, GABRR2, GALNT10, GALNT11, GAREM1, GARIN2, GARIN6, GAS2L1, GCM2, GCNT1, GDF9, GDPD3, GEMIN4, GFOD1, GFRA2, GFY, GHRL, GJC2, GLRA2, GLYCTK, GMDS, GNA11, GNAI1, GNRH1, GNRHR, GOLGA6L9, GOLGA7B, GP6, GPAM, GPC2, GPHN, GPM6A, GPR12, GPR153, GPR158, GPR85, GPRASP3, GPRC5C, GPRIN1, GPX2, GREM2, GRHL2, GRID1, GRIK1, GRIK5, GRIN3B, GSDME, GSE1, GUCA1B, GUCY1A2, GYS2, H2AC15, H2BW2, HAPLN4, HARBI1, HCN2, HCN3, HCN4, HEATR4, HEBP2, HECTD3, HECTD4, HELB, HELZ2, HERC1, HERC3, HES7, HGFAC, HID1, HIPK4, HIVEP2, HIVEP3, HK3, HMGCR, HMGCS1, HNRNPA1L2, HOOK1, HS3ST1, HS6ST1, HS6ST3, HSD17B13, HSF5, HTR3E, HYAL1, HYAL3, HYCC1, HYKK, ICA1L, IGDCC3, IGF2BP2, IGFBPL1, IGLON5, IGSF22, IGSF3, IKBKG, INHBA, INPP5E, INPP5F, INPP5J, INTS11, IPO4, IQCE, IQCN, IRF7, IRS1, ISLR2, ITPRID1, ITPRIPL1, JADE3, JAKMIP1, JMJD1C, JPH1, JPH4, JUP, KBTBD11, KCNC1, KCNE2, KCNH2, KCNJ11, KCNK12, KCNK2, KCNQ2, KCNV2, KCTD14, KCTD21, KDM4B, KDM6B, KEL, KHDRBS2, KHK, KIAA0319, KIAA0408, KIAA0513, KIAA1549, KIAA1549L, KICS2, KIDINS220, KIF16B, KIF26A, KIF26B, KIRREL2, KLC2, KLF10, KLF11, KLF8, KLHL15, KLHL17, KLHL2, KLHL25, KLHL29, KLHL32, KLHL34, KLHL35, KLHL8, KLK10, KLKB1, KREMEN1, KRTCAP3, LAMB1, LARP6, LCMT2, LCTL, LDLRAD4, LEAP2, LEMD1, LGALSL, LHFPL6, LIMCH1, LIME1, LIN7A, LINGO1, LMTK3, LONRF2, LOXL2, LPGAT1, LRCH1, LRFN1, LRFN4, LRGUK, LRRC3, LRRC45, LRRC7, LRRC72, LRRD1, LRRN2, LRRTM4, LRTM2, LRWD1, LSS, LTBP2, LVRN, LYSMD4, MACO1, MAGEC3, MAN1C1, MANEAL, MAP3K9, MAPK11, MAPK13, MAPK8, MAPK8IP2, MAPT, MARK1, MAS1, MASP1, MAST1, MB21D2, MBOAT2, MC1R, MCF2, MCTP1, MCUR1, MED13L, MEF2C, MEGF6, MEP1B, MEX3C, MFHAS1, MFSD6, MGAT3, MICAL1, MICAL3, MID1, MLLT3, MMAA, MMEL1, MMP11, MMP17, MMP24, MN1, MNMIP1, MOCS3, MPPED1, MRGBP, MROH1, MROH6, MRPS12, MRPS2, MS4A13, MSMO1, MSRA, MSRB1, MST1R, MTCL1, MTCL3, MTMR8, MUC6, MVD, MYBBP1A, MYCL, MYCN, MYH7B, MYO18B, MYO1D, MYO1H, MYO5B, MYRIP, MYT1L, NABP2, NALF2, NAP1L3, NAV1, NCALD, NCAM1, NCOA1, NDEL1, NDRG1, NDST3, NDUFAF2, NEFM, NELL2, NEO1, NEURL4, NEUROD2, NEUROD6, NFASC, NFIB, NFIX, NHSL1, NHSL3, NICN1, NKAIN1, NKAIN2, NLN, NLRP12, NLRP2, NOCT, NOL3, NOL4, NOL6, NOP2, NPFF, NPIPA2, NPIPA3, NPIPA5, NPIPA8, NPM3, NPPA, NPR2, NRP1, NSDHL, NSG1, NSMF, NTRK3, NTSR1, NUDT16, OBSCN, OGDHL, OIT3, OLFML1, OR11G2, OSBPL5, OVCH1, OXTR, P4HA2, PACC1, PAK5, PANK3, PAPLN, PATJ, PCDH11X, PCDHA1, PCDHA12, PCDHA13, PCDHA4, PCDHA6, PCDHA7, PCDHA9, PCDHAC1, PCDHB10, PCDHB11, PCDHB12, PCDHB14, PCDHB3, PCDHB4, PCDHB6, PCDHB7, PCDHGB6, PCGF1, PCLO, PCNX3, PCP4L1, PCSK9, PDC, PDE10A, PDE4D, PDE7A, PDHX, PDZD7, PELI3, PEX5, PFKFB1, PGBD5, PHACTR1, PHACTR3, PHF23, PHKA2, PHYHIP, PI4KA, PICK1, PID1, PIGW, PIK3R3, PIP5KL1, PIPOX, PITPNM2, PIWIL4, PKIA, PKLR, PLA2G4B, PLAAT1, PLAC8L1, PLCH2, PLCL1, PLEKHG4, PLEKHG4B, PLN, PLPPR3, PLPPR4, PLPPR5, PLXNA2, PLXNA3, PLXNA4, PM20D1, PNMA3, PNPLA3, PNPLA4, PNPO, POLR2B, POLR3E, PORCN, POU3F1, POU3F2, POU3F3, POU6F1, PPFIA2, PPFIA3, PPFIBP2, PPM1N, PPP1R26, PPP2R3A, PPP2R5E, PRDM8, PRELID3A, PREX1, PRKCZ, PRKG2, PRKX, PROKR1, PRR36, PRSS12, PRSS51, PRSS53, PRSS55, PSMG2, PSMG4, PTCH2, PTGES, PTGIS, PTPN2, PTPN4, PTPN5, PTPRD, PTPRE, PTPRN2, PTPRO, PTPRS, PTPRZ1, PTX3, PUS7, PWWP3B, QSOX1, QSOX2, QTMAN, RAB12, RAB25, RABGGTA, RAI14, RAI2, RALGAPA2, RALGDS, RALGPS1, RANBP9, RASD1, RASL10A, RBFOX1, RBFOX3, RBM12, RBM44, RCOR2, REC8, REEP1, RELL2, RFPL2, RGL1, RGS17, RGS21, RHOU, RIMBP2, RIMKLA, RIMS3, RIN1, RNF103, RNF150, RNF17, RNF182, RNF208, RNF212, RNF227, RNF44, RPIA, RPS6KL1, RPUSD1, RRH, RRM2B, RSAD2, RSPH4A, RSPO3, RTL9, RTN2, RTN4R, RTN4RL1, RTN4RL2, RUNX1T1, RUSC1, SART1, SATB2, SBF1, SBK1, SBSPON, SC5D, SCG5, SCNN1G, SCO2, SCRT1, SCRT2, SCUBE1, SECISBP2, SEMA3A, SEMA3B, SEMA3C, SEMA3F, SEMA6C, SEMA6D, SEPHS2, SEPTIN1, SERF1A, SERGEF, SERINC2, SERPINE2, SERPINE3, SESN1, SESN2, SETD6, SGSM2, SH2D4B, SH2D7, SH3BGRL2, SH3GL3, SH3PXD2A, SHANK1, SHANK2, SHB, SHC3, SHISAL1, SHOC2, SHTN1, SIRT5, SKAP1, SLA, SLAIN2, SLC14A1, SLC14A2, SLC16A8, SLC17A7, SLC1A2, SLC22A1, SLC22A14, SLC22A23, SLC24A1, SLC25A51, SLC29A2, SLC33A2, SLC35G5, SLC38A1, SLC44A5, SLC45A3, SLC45A4, SLC46A1, SLC4A3, SLC52A1, SLC6A11, SLC6A20, SLC6A6, SLC7A9, SLC8A1, SLC8A2, SLC9A7, SLCO3A1, SMAD2, SMARCA4, SMARCD3, SMC1B, SMCO2, SMPD3, SMPDL3A, SMYD5, SNAP91, SNCA, SNCB, SNTG2, SNX12, SNX25, SNX7, SOBP, SORBS1, SORBS2, SORL1, SOX11, SOX12, SPATA9, SPEG, SPINK13, SPINT1, SPIRE1, SPMIP1, SPMIP3, SPRYD3, SPTAN1, SPTBN2, SQLE, SRC, SREBF2, SRGAP1, SRRM4, SSBP3, SSX2IP, ST3GAL1, ST3GAL6, ST6GAL2, ST6GALNAC2, ST6GALNAC4, ST8SIA2, STIMATE, STK40, STKLD1, STMN4, STOML1, STRBP, STX1A, STX2, STXBP1, STXBP5, SULT1A3, SULT4A1, SUMO4, SUN2, SYN1, SYT4, TAC4, TACC2, TAFA1, TAFA5, TAS1R3, TAS2R30, TAX1BP3, TBC1D10A, TBC1D26, TBC1D30, TBX20, TCAF2, TCEAL6, TCF20, TCF4, TDRD5, TDRD7, TEC, TECPR1, TENM4, TFAP2D, TG, TGFBR1, TGFBRAP1, TGM1, THAP7, THBS1, TIAM2, TIGD6, TIMM10, TIMM8A, TLCD3B, TLE3, TMEM108, TMEM151B, TMEM164, TMEM167B, TMEM177, TMEM185A, TMEM238, TMEM25, TMEM269, TMEM272, TMEM38B, TMEM40, TMEM81, TMEM86B, TMOD1, TMPRSS11A, TMPRSS11D, TMPRSS7, TMTC1, TMX4, TNIK, TNK1, TNPO1, TOP1MT, TOP6BL, TP53RK, TP53TG5, TPO, TPRX1, TRAF7, TRHR, TRIB2, TRIM35, TRIM46, TRIM68, TRIOBP, TRIQK, TRMT9B, TRPC5, TRPC5OS, TRPV3, TRPV5, TSNARE1, TSPAN13, TSPAN17, TSPAN18, TST, TSTD1, TSTD2, TTC13, TTC28, TTC39C, TTLL12, TTLL7, TUBA3D, TUBB3, TWNK, TXK, U2AF1L4, UBA6, UBL4A, UBP1, UBR5, UCP3, UGGT2, ULK1, UNC13B, UNC5A, UNC5D, UPB1, UPK1B, USP31, USP35, UTP15, UTP4, VARS1, VASH2, VLDLR, VN1R1, VPS37C, VWCE, WDR20, WDR47, WDR86, WFDC2, WNK2, WNT5B, WWC1, XIRP2, XTBD1, XXYLT1, YPEL4, ZBTB18, ZBTB46, ZBTB6, ZDHHC8, ZFTA, ZFY, ZNF117, ZNF124, ZNF174, ZNF182, ZNF185, ZNF189, ZNF195, ZNF215, ZNF232, ZNF304, ZNF324B, ZNF333, ZNF33B, ZNF446, ZNF462, ZNF525, ZNF554, ZNF578, ZNF598, ZNF599, ZNF608, ZNF688, ZNF772, ZNF792, ZNF878, ZNF98, ZNHIT2, ZNRF1, ZPR1, ZSCAN16, ZSCAN2, ZSCAN20, ZSWIM6

Column: mmc1.xlsx-Table_S7-Unnamed_26
Genes (1234): A2ML1, A3GALT2, ABCA2, ABCA3, ABCA7, ABCC11, ABCC8, ABCD2, ABHD6, ABLIM2, ACBD6, ACCS, ACHE, ACOT11, ACOT12, ACTR3B, ACTR3C, ADAM11, ADAM23, ADAMTS19, ADAMTS6, ADAMTSL3, ADARB1, ADCY1, ADCY5, ADGRB2, ADGRG6, ADGRL1, ADISSP, ADORA1, ADPRHL1, ADRA2C, ADRB1, ADTRP, AFDN, AFF3, AGAP1, AGAP2, AGTPBP1, AHNAK2, AHR, AJM1, AK8, AMER3, AMIGO2, AMN, AMPD2, AMY2B, ANGPTL5, ANK3, ANKEF1, ANKMY2, ANKRD18A, ANKRD30BL, ANKRD33B, ANKRD36, ANKRD36C, ANKRD44, ANKRD45, ANKS4B, ANKZF1, ANO4, ANTXR2, AOC2, AP1AR, AP1G2, AP4B1, AP5B1, APBA1, APLF, AQP8, ARG1, ARHGAP20, ARHGAP39, ARHGAP44, ARHGAP8, ARHGEF25, ARHGEF33, ARMC2, ARMC9, ARMH4, ARPP21, ARRB1, ARRDC1, ART3, ASAH1, ASIC1, ASIC2, ATG101, ATG9B, ATP13A1, ATP1A1, ATP1A3, ATP2B2, ATP2B3, ATP2C2, ATP8A1, ATP8A2, ATXN1, ATXN7L3, AUTS2, AVPR1A, B3GALNT1, B3GALT1, B3GALT2, B3GAT1, B3GNT2, B3GNT4, B4GALNT1, B4GALT2, BACE2, BACH2, BAIAP2, BAIAP2L2, BATF3, BBC3, BBOF1, BCAP29, BCL11A, BCL11B, BCL2, BCL7A, BEND3, BEND6, BFSP2, BICDL1, BLID, BLOC1S3, BRI3BP, BTN3A2, C16orf95, C19orf47, C19orf81, C1QTNF4, C20orf203, C3orf22, C3orf80, C4orf50, C6orf141, C8orf34, C8orf88, C8orf89, CABP1, CABP7, CACFD1, CACHD1, CACNA1B, CACNA1E, CACNA1G, CACNA1H, CACNA2D3, CACNB4, CACNG3, CACNG8, CADM3, CADM4, CALN1, CALY, CAMK2B, CAMK2G, CAMKV, CAND2, CAPRIN2, CARMIL2, CARMIL3, CATSPERT, CBLB, CBS, CBX7, CCDC110, CCDC121, CCDC13, CCDC146, CCDC154, CCDC157, CCDC163, CCDC171, CCDC178, CCDC24, CCDC40, CCDC7, CCDC74A, CCDC78, CCDC85A, CCKBR, CCL25, CCN3, CCNP, CCR10, CD101, CD47, CD8A, CDH12, CDH13, CDH2, CDH22, CDH3, CDHR2, CDHR3, CDK9, CDKL2, CDKL5, CDR2, CELF2, CELF6, CEP19, CES3, CES4A, CES5A, CFAP161, CFAP206, CFAP53, CFAP91, CGREF1, CHAT, CHD3, CHGA, CHGB, CHL1, CHPT1, CHRNA4, CHRNA7, CHST10, CHST15, CHST5, CHSY3, CIART, CKM, CKMT1B, CLCF1, CLCN4, CLDN16, CLDN2, CLEC18B, CLMN, CLP1, CLSTN2, CLVS1, CMTM4, CNDP1, CNGA4, CNKSR1, CNKSR2, CNNM1, CNTFR, CNTN1, CNTN2, CNTN5, CNTNAP5, COL12A1, COL13A1, COL15A1, COMTD1, CORO2A, COXFA4L3, CPE, CPEB4, CPNE4, CPNE5, CPNE6, CRIP3, CRISPLD2, CRYM, CSAD, CSRNP3, CTNND2, CTRL, CTTNBP2, CTU2, CTXN1, CTXN2, CUZD1, CXADR, CYB561, CYB5D1, CYP26B1, CYP2E1, CYP2U1, CYP4X1, CYP4Z1, CYRIA, DAB1, DACT3, DAP, DBP, DCAF4, DCC, DDX25, DENND2C, DGAT2, DGCR6, DGKD, DGKI, DHCR24, DIO2, DIRAS1, DIRAS2, DISP2, DLG2, DLG4, DLK2, DMD, DMGDH, DMTN, DNAH5, DNAH6, DNAJB2, DNAJC25, DNAJC6, DNAL4, DNALI1, DND1, DNM3, DOC2A, DOC2B, DOHH, DOK6, DOLK, DOP1B, DPP10, DPY19L2, DPY19L3, DPYD, DPYS, DRC11, DRD1, DRD4, DSC2, DSCAM, DSCAML1, DSEL, DST, DUSP18, DUSP7, DUSP9, DYDC2, DYNC1I1, DYRK3, EFHB, EFNA3, EFNA5, EGLN3, EIF4E3, EIF5AL1, ELFN2, ELMOD1, ELOVL4, EML1, ENDOD1, EPB41L3, EPB41L4A, EPCAM, EPHA10, EPHA6, EPHA7, EPHA8, EPHB1, EPPK1, ERAS, ERFL, ERICH3, ERVH48-1, ETNK2, ETV1, ETV5, EXO5, F12, F8, FAABTP, FAAH, FAAH2, FADS3, FAIM2, FAM124A, FAM151A, FAM151B, FAM153A, FAM163B, FAM171A2, FAM171B, FAM181B, FAM227A, FAM228A, FAM241B, FAM3C, FAM81A, FANCL, FAR2, FAT2, FAT4, FBLL1, FBN1, FBN3, FBXL17, FBXO15, FBXO30, FBXW12, FEZF2, FGF11, FGF14, FGF17, FGF18, FGF22, FGFR4, FHL2, FICD, FLRT2, FMN2, FOXG1, FOXO6, FOXP2, FRAS1, FRMD3, FRMPD4, FRY, FSCN3, FSD1L, FSIP1, FTCD, FXYD2, FXYD7, GABBR2, GABRA3, GABRA5, GABRA6, GABRB2, GABRB3, GABRG1, GABRG2, GABRG3, GALC, GALNT13, GALNT3, GAREM1, GARIN6, GARNL3, GAS2L1, GAS7, GBA1, GCKR, GDPD5, GFOD1, GFRA1, GFY, GGPS1, GLIS1, GLRA2, GLRB, GNAL, GNG8, GNMT, GNPTAB, GOLGA6L4, GP6, GPATCH3, GPD1L, GPLD1, GPR12, GPR139, GPR146, GPR22, GPR27, GPR35, GPR37, GPR61, GPR63, GPRIN2, GPRIN3, GREM2, GRIA2, GRIA3, GRID2IP, GRIK3, GRIK5, GRIN1, GRIN2B, GRK7, GRM1, GRM2, GRM3, GRM5, GSE1, GSTO2, GUCY1A2, HACD4, HAPLN2, HAS3, HAUS7, HCN1, HCRTR1, HECW2, HES7, HGFAC, HIVEP2, HK3, HLF, HMGA2, HMGCLL1, HOMER1, HPCAL4, HPX, HS3ST2, HS3ST3A1, HS3ST3B1, HS3ST4, HSF2BP, HYAL3, ID2, IER5, IFT140, IFT70A, IGFBP5, IGFBP6, IGFL2, IGFL4, IGSF21, IGSF3, IGSF5, IL1RAPL1, IL36R, IMPDH1, INF2, ING2, INPP1, IPO4, IQSEC2, IQUB, ISLR2, ITGA2B, ITGA3, ITGB3, ITIH2, ITPK1, ITSN1, IZUMO4, JADE2, JAG2, JAKMIP1, JAKMIP3, JMJD1C, JPH3, KAT6B, KAZN, KBTBD11, KCNA4, KCNAB1, KCNC4, KCNE2, KCNG1, KCNH2, KCNH3, KCNIP1, KCNJ11, KCNJ12, KCNJ3, KCNJ4, KCNK1, KCNK9, KCNMA1, KCNN2, KCNQ5, KCTD12, KHDRBS2, KHDRBS3, KIAA0319, KIAA0513, KIAA1614, KIAA2012, KIF26A, KIFAP3, KIFC2, KIRREL2, KIT, KLF8, KLHL1, KLHL14, KLHL15, KLHL17, KLHL3, KLHL32, KLHL41, KREMEN1, KRT222, KTI12, L1CAM, LAT, LCORL, LDAF1, LDB2, LGALSL, LGI1, LGI2, LIAT1, LIMCH1, LIME1, LMBRD2, LMLN, LMO7, LMTK3, LNX1, LONRF2, LOXL2, LPL, LRATD2, LRCH1, LRP3, LRRC27, LRRC37B, LRRC4, LRRC63, LRRC7, LRRC72, LRRC73, LRRIQ1, LRTM2, LURAP1, LYPD5, LYPD6B, LZTS1, MACROD2, MAGEE1, MAL2, MALRD1, MAN1A2, MAP3K21, MAP3K9, MAP6, MAP7D2, MAP9, MAPK11, MAPK7, MAS1, MATK, MBLAC1, MBOAT2, MC1R, MCF2, MCTP1, MDGA2, MDH1B, ME3, MEF2C, MEGF11, MEOX1, MEP1B, MFHAS1, MFSD6, MGAT3, MGLL, MICAL2, MMEL1, MMP11, MORC4, MORN3, MPPED1, MPV17L, MRAP2, MROH6, MROH7, MSRA, MSTN, MUC3A, MUC6, MVD, MVK, MYCN, MYH4, MYLIP, MYO1D, MYO5B, MYT1L, N4BP3, NAAA, NAB1, NAP1L2, NAP1L3, NAV2, NAV3, NBEA, NBEAL2, NCAM1, NCK2, NCKAP5, NCR3LG1, NDRG1, NECAB1, NECTIN3, NEK10, NEK11, NELL2, NEURL1, NEURL1B, NEUROD2, NEXMIF, NFASC, NFE2L3, NFIA, NFIB, NFIX, NFKBIE, NGEF, NHLH2, NICN1, NID2, NIN, NKAIN1, NLGN1, NLRC5, NLRP2, NMT2, NOB1, NOL6, NOP16, NOX5, NOXO1, NOXRED1, NPAS2, NPFFR2, NPIPA3, NPM2, NPR2, NPR3, NPTX1, NPY1R, NR4A3, NREP, NRG1, NRG3, NRL, NRSN1, NRXN2, NSG2, NSMF, NT5DC1, NTM, NTRK2, NTRK3, NTSR1, NUAK1, NWD2, NXPE3, NXPH3, NYAP2, OCA2, OIT3, OLFM3, OPCML, OPLAH, OPRL1, OR2M4, OR6A2, OSBPL10, OSBPL3, OSBPL6, OSTN, OTOA, OTOR, OTX1, OVCH1, OVGP1, OXSM, P2RY11, PACRG, PACSIN1, PAK5, PANK1, PANO1, PAPPA2, PBX1, PCDHA1, PCDHA11, PCDHA4, PCDHA6, PCDHA9, PCDHAC1, PCDHB10, PCDHGA11, PCDHGA2, PCDHGA7, PCED1B, PCGF1, PCK2, PCNX2, PCSK4, PCSK5, PCSK9, PCYOX1, PCYT2, PDE1A, PDE2A, PDGFC, PDIA2, PDS5B, PDZD2, PELI2, PEX12, PEX5L, PFKFB2, PFN3, PGBD4, PGM2L1, PHACTR1, PHTF1, PHYHIP, PIAS4, PICK1, PIH1D2, PITPNC1, PKD1L1, PLAC8, PLCD4, PLCL2, PLEKHD1, PLEKHH2, PLGLB1, PLK2, PLPPR4, PLPPR5, PLXNA1, PNMA5, PNMA6A, PNMT, PNPLA1, PNPLA3, PNPLA7, PODXL2, POLR3G, PPARG, PPARGC1A, PPEF1, PPEF2, PPFIA4, PPIL6, PPM1E, PPM1L, PPP1R1C, PPP1R9B, PPP2R2B, PPP2R2C, PRDM8, PRICKLE1, PRICKLE2, PRKAG2, PRKAR2B, PRKCB, PRKCE, PRKCG, PRKCZ, PRNP, PROKR2, PRR19, PRR7, PRRG3, PRSS23, PRSS51, PRSS55, PSD, PSD2, PSME2, PSTK, PTCH2, PTDSS1, PTGES, PTGES3L, PTGFRN, PTH, PTPN22, PTPN5, PTPRD, PTPRN2, PTPRQ, PTPRU, PUS1, PYCR3, QDPR, QTGAL, QTRT1, RAB25, RABGGTA, RABL2A, RAD51AP2, RALYL, RANBP17, RAP2A, RASAL1, RASGEF1A, RASGRP2, RASL10A, RAVER2, RBFOX1, RCAN1, RCBTB1, REEP2, RELL2, RETREG1, REV1, RFLNB, RGS6, RGS7, RGS7BP, RHOV, RHPN1, RIMS4, RNF112, RNF125, RNF17, RNF207, RNF212, RNF32, ROBO2, ROPN1L, RORB, RPUSD1, RRH, RSPH9, RTN4R, RTN4RL1, RTN4RL2, RUNDC3B, RUNX1T1, RWDD2A, RYR2, RYR3, SACK1H, SAMD10, SAMD8, SATB1, SAXO2, SC5D, SCAMP1, SCD5, SCG5, SCN1A, SCN2A, SCN2B, SCN3B, SCN4B, SCO2, SCUBE1, SDK1, SEC24D, SEL1L3, SEMA3A, SEMA3E, SEMA3F, SEMA4A, SEMA4G, SEMA6B, SEMA6D, SEMA7A, SEPTIN1, SEPTIN4, SERAC1, SERINC1, SERINC2, SERINC3, SERPINI1, SESN2, SESN3, SEZ6, SGK1, SH3BGR, SH3BP5, SH3GL2, SH3GL3, SHANK2, SHISA2, SHISA6, SHISA7, SHISA9, SHISAL1, SIAH3, SIK1, SIPA1L1, SLA, SLC13A3, SLC16A7, SLC16A8, SLC17A4, SLC17A7, SLC1A6, SLC22A1, SLC22A7, SLC24A2, SLC25A39, SLC25A41, SLC26A4, SLC26A8, SLC30A10, SLC34A2, SLC35F2, SLC35F3, SLC36A1, SLC38A1, SLC39A14, SLC41A2, SLC44A1, SLC45A1, SLC45A3, SLC4A10, SLC4A3, SLC4A5, SLC5A3, SLC5A8, SLC66A3, SLC6A15, SLC6A9, SLC7A9, SLC8A2, SLC9A6, SLC9B2, SLC9C2, SLCO3A1, SLIT1, SLITRK4, SLN, SMARCD3, SMCO2, SMCO4, SMIM10L2B, SMIM20, SMIM45, SMYD5, SNAP25, SNCA, SNPH, SNX10, SNX31, SNX32, SNX7, SOBP, SOCS7, SORCS1, SOSTDC1, SOX5, SPA17, SPATA16, SPEG, SPHKAP, SPINT2, SPNS1, SPOCK1, SPRED3, SPRN, SPRY3, SPRYD3, SPTB, SPTBN4, SRCIN1, SRRM4, SSBP2, SSBP3, SSX2IP, ST3GAL1, ST6GALNAC2, ST7, ST8SIA1, STAC2, STARD13, STARD5, STBD1, STIM2, STK11IP, STOML1, STRC, STT3B, STX1A, STX3, STX6, SULT1A1, SULT1A2, SULT4A1, SYCP2L, SYN2, SYNDIG1, SYNGR3, SYNJ2, SYNPO, SYNPO2, SYT13, SYT16, SYT3, SYT4, SYT5, SYT6, TANC2, TARBP1, TARBP2, TAS1R3, TBC1D26, TBC1D32, TBC1D3D, TBC1D3L, TBC1D8, TBR1, TCHH, TCP10L, TDRD5, TDRD6, TDRD9, TEKT2, TENM2, TENM3, TEX2, TEX26, TGM1, THBS1, THSD8, TIAM2, TICAM2, TIGD2, TIMP2, TLE4, TLNRD1, TMC2, TMED6, TMEM108, TMEM120B, TMEM121, TMEM132A, TMEM145, TMEM14A, TMEM150C, TMEM171, TMEM185B, TMEM229B, TMEM238, TMEM250, TMEM271, TMEM35A, TMEM59L, TMEM63B, TMEM63C, TMEM64, TMEM74, TMPRSS11A, TMPRSS13, TMPRSS7, TNIK, TNNI3K, TOX, TP53I11, TPBG, TPD52, TPPP, TPRG1L, TRAF3, TRIM14, TRIM67, TRPC5, TRPM3, TRPV5, TSHZ3, TSKU, TSPAN1, TSPAN13, TSPAN18, TST, TTC21A, TTC23L, TTC39B, TTC9B, TTLL12, TTLL2, TTR, TUBA8, TWF2, UBE2QL1, UNC13C, UNC5A, UPK1B, USP2, USP35, USP6NL, UTS2B, UXS1, VILL, VLDLR, VPS50, VSNL1, VSTM2L, VSTM5, VXN, WARS1, WASF1, WDPCP, WDR19, WDR47, WDR90, WDR97, WFDC1, WNT10B, WNT4, WNT7A, WNT7B, WRAP53, WSCD2, XK, XKR9, XPR1, YKT6, ZBTB18, ZBTB24, ZBTB38, ZC3H12B, ZDHHC11B, ZDHHC22, ZEB2, ZFPM2, ZGLP1, ZNF185, ZNF23, ZNF273, ZNF296, ZNF304, ZNF337, ZNF341, ZNF382, ZNF385B, ZNF415, ZNF446, ZNF517, ZNF585A, ZNF619, ZNF667, ZNF746, ZNF783, ZNF792, ZNF860, ZNF878, ZNHIT2, ZNRD2, ZSCAN22, ZSWIM1

Column: mmc1.xlsx-Table_S7-Unnamed_27
Genes (1232): A1BG, ABCA2, ABCB6, ABCD2, ABCG4, ABHD14A, ABI3BP, ABLIM3, ABRACL, ACBD4, ACHE, ACOT12, ACTR3C, ADAM11, ADAM23, ADAM8, ADAMTS15, ADAMTS19, ADAMTS3, ADAMTSL1, ADAT2, ADCY1, ADCY2, ADCY5, ADCYAP1R1, ADGRB1, ADGRB2, ADGRG6, ADGRL1, ADORA1, ADRA1B, ADRA2A, ADRA2C, ADRB1, ADTRP, AEBP2, AFDN, AFF3, AGAP1, AGAP2, AGTR1, AHR, AHRR, AJAP1, AJM1, ALCAM, ALDH8A1, AMER3, AMH, AMIGO1, AMIGO2, AMN, AMPD2, AMPH, ANGPTL5, ANK3, ANKAR, ANKRD18A, ANKRD30BL, ANKRD31, ANKRD33B, ANKRD34A, ANKRD45, ANKS4B, ANO4, AP1G2, AP1S3, AP4B1, APBA1, APBB3, ARFGEF3, ARG1, ARHGAP20, ARHGAP39, ARHGAP44, ARHGDIG, ARL17A, ARMC9, ARMH4, ARPP21, ARRDC1, ARRDC4, ARSK, ART3, ARTN, ASB18, ASIC1, ASIC2, ASPHD2, ASTN2, ATG9B, ATP1A1, ATP1A3, ATP1B1, ATP2B2, ATP2B3, ATP2B4, ATP2C2, ATP8A1, ATP8A2, ATRNL1, ATXN1, AVPR1A, AXIN2, AZU1, B3GALNT1, B3GALT2, B3GALT5, B3GALT6, B3GAT1, B3GNT2, B3GNT4, B4GALNT1, B4GAT1, BACE2, BACH2, BAIAP2, BAIAP2L2, BBC3, BBOX1, BCAP29, BCL11A, BCL2, BCO1, BEND6, BFSP2, BRINP1, BRINP3, BST1, BTNL9, C19orf81, C1GALT1, C20orf203, C20orf204, C2CD2L, C2orf80, C2orf81, C5orf63, C6orf118, C8orf34, C8orf48, CABP1, CABP7, CABYR, CACNA1A, CACNA1B, CACNA1D, CACNA1E, CACNA2D2, CACNA2D3, CACNB2, CACNB4, CACNG3, CACNG8, CADM3, CADM4, CADPS, CALHM6, CALN1, CALY, CAMK1G, CAMK2B, CAMK2G, CAMKV, CARD10, CARMIL1, CARMIL2, CARMIL3, CARTPT, CASKIN1, CBLN4, CBS, CCBE1, CCDC144A, CCDC146, CCDC148, CCDC157, CCDC171, CCDC24, CCDC33, CCDC74A, CCDC78, CCDC85A, CCL25, CCN3, CCNA1, CCR10, CCSAP, CD163L1, CD47, CDC42BPA, CDH1, CDH10, CDH11, CDH13, CDH18, CDH3, CDH6, CDH9, CDHR3, CDK15, CDK9, CDKL2, CDR2, CELF2, CELF6, CEND1, CEP126, CES3, CES4A, CES5A, CFAP276, CFAP53, CFAP70, CFAP91, CHAC1, CHGA, CHML, CHPF, CHRM1, CHRNA4, CHRNB2, CHST1, CHST15, CHST5, CHST8, CHSY3, CIDEA, CILP, CKMT1B, CLCN4, CLDN1, CLDN16, CLDN2, CLEC2L, CLSTN2, CLTCL1, CMTM4, CMTM8, CNGA4, CNIH3, CNNM1, CNTN1, CNTN3, CNTNAP3, CNTNAP3C, CNTNAP4, CNTNAP5, COL12A1, COL13A1, COL15A1, COL16A1, COL19A1, COL24A1, COL25A1, COLEC10, COLEC12, COLQ, COMMD2, COPRS, CORO2A, COXFA4L3, CPEB1, CPLX1, CPLX3, CPNE5, CPNE6, CRACDL, CREB3L1, CRIP3, CRLF1, CRY2, CRYM, CSAD, CSGALNACT1, CSMD1, CSMD3, CTNND2, CTTNBP2, CTXN2, CXADR, CYB561, CYGB, CYP26A1, CYP26B1, CYP2E1, CYP4X1, CYP4Z1, CYRIA, DAB1, DACT1, DAP, DBP, DCAF12L2, DCC, DCDC2C, DDX25, DEF8, DGAT2, DGCR6, DGKI, DHRS13, DIO2, DIP2A, DIRAS1, DIRAS2, DISP2, DLC1, DLEC1, DLG2, DLK2, DMD, DMTN, DNAH2, DNAH5, DNAJB2, DNASE1L2, DND1, DNM3, DOC2A, DOC2B, DOCK3, DOCK9, DOK6, DPF1, DPP10, DPP4, DPT, DPY19L2, DPY19L3, DPYS, DRC11, DRC4, DRD1, DRD4, DSCAM, DSCAML1, DSEL, DTX4, DUSP2, DUSP7, DUSP9, DYNC1I1, ECEL1, EEF1AKMT3, EFHB, EFNA3, EFNA5, EIF4E3, ELFN2, ELMOD1, EML1, ENDOD1, ENOX2, ENPP4, ENTREP2, EPB41L4A, EPCAM, EPHA7, EPHA8, EPHB1, EPOP, EPPK1, ERAS, ERICH3, ETNK2, ETV2, EXTL1, F10, F12, FAAH, FAAH2, FABP6, FADS3, FAIM2, FAM117A, FAM135B, FAM151B, FAM153A, FAM163B, FAM171A2, FAM171B, FAM181B, FAM184A, FAM234B, FAM3C, FAM43B, FAM81A, FANCL, FAR2, FAT2, FAT3, FAT4, FBXL17, FBXL22, FBXL8, FBXO15, FBXO41, FBXW10, FBXW12, FBXW7, FER1L5, FEZF2, FGF10, FGF11, FGF12, FGF14, FGF17, FGF18, FGFR4, FHIP1A, FICD, FITM2, FMN2, FMNL2, FOCAD, FRAS1, FRMD3, FRMPD3, FRMPD4, FRRS1L, FSIP1, FTCD, FUT9, FXYD1, FXYD7, GABBR2, GABRA3, GABRA5, GABRB3, GABRG1, GABRG3, GADL1, GAL3ST3, GALC, GALK1, GALNT12, GALNT13, GALNT14, GALNT15, GALNT16, GALNT3, GAREM1, GARNL3, GAS7, GCHFR, GCM2, GDA, GDPD5, GEMIN8, GFOD1, GFPT2, GLB1L2, GLCE, GLIS1, GLRB, GLT8D2, GNAL, GNG8, GPD1L, GPR12, GPR139, GPR176, GPR22, GPR27, GPR37, GPR63, GPRIN2, GPRIN3, GRAMD2A, GREM2, GRHL2, GRIA2, GRIA3, GRID2, GRIK2, GRIK3, GRIK5, GRIN1, GRIN2B, GRK3, GRM1, GRM2, GRM3, GRM5, GRP, GSDME, GSG1L, GSTO2, GUCY1A1, GUCY1A2, GUCY1B1, H2AJ, HACD2, HAGHL, HAPLN2, HAPLN4, HAS3, HBQ1, HCN4, HCRTR1, HCRTR2, HECW2, HENMT1, HES7, HIVEP1, HIVEP2, HK3, HMGCLL1, HPCA, HPCAL4, HPX, HRH2, HS3ST2, HS3ST3A1, HS3ST3B1, HS3ST4, HS3ST5, HSD11B1L, HSF2BP, HSF4, HSPA12A, HTR2B, HTR4, IGFBP3, IGFL4, IGSF21, IGSF3, IGSF5, IL13RA2, IL1RAPL1, IL1RAPL2, IL34, IL36R, IMPA2, INHA, INKA1, INPP1, INPP5J, INSYN1, INSYN2A, IQSEC2, IQUB, IRF2BPL, ISLR2, ITGA2B, ITGA3, ITGB3, ITPK1, ITSN1, JADE2, JAG2, JAKMIP1, JAKMIP3, JCAD, KAZN, KBTBD11, KCNA4, KCNAB1, KCNB1, KCNC3, KCNC4, KCNF1, KCNG1, KCNH3, KCNH5, KCNJ12, KCNJ3, KCNJ4, KCNJ6, KCNJ9, KCNK1, KCNK9, KCNMA1, KCNN2, KCNQ5, KCTD12, KCTD15, KCTD17, KCTD4, KHDRBS2, KHDRBS3, KIAA0319, KIAA1217, KIAA1671, KIAA2012, KICS2, KIFC2, KIRREL3, KIT, KLHL1, KLHL32, KNDC1, KRT222, KSR2, L1CAM, LCORL, LDAF1, LDB2, LDHAL6A, LGALSL, LGI1, LGI2, LGI4, LIAT1, LIME1, LINGO2, LMBRD2, LMO3, LMO7, LMTK1, LMTK2, LMTK3, LNX1, LPL, LRATD2, LRP1B, LRRC1, LRRC24, LRRC37B, LRRC63, LRRC8D, LRRIQ3, LRRTM2, LRRTM4, LRTM1, LRTM2, LSM11, LTBP4, LURAP1, LVRN, LZTS1, MAEL, MAL2, MALRD1, MAN2A1, MAP10, MAP3K15, MAP3K21, MAP3K8, MAP6, MAP7, MAP7D2, MARK1, MAS1, MATK, MBLAC1, MCTP1, MDGA1, MDGA2, ME3, MEGF11, MEOX1, METTL24, MGAT3, MGLL, MGST1, MICAL2, MID2, MIOX, MKX, MLIP, MORN3, MPP2, MPPED1, MRAP2, MROH6, MROH7, MSRA, MST1, MTURN, MTUS2, MUC3A, MYH4, MYL4, MYL7, MYO15A, MYO16, MYO5B, MYOCD, MYOM2, N4BP3, NAAA, NAB1, NALF1, NANOS1, NAP1L2, NAP1L3, NAPRT, NAV2, NBEA, NBL1, NCAM2, NCDN, NCEH1, NDP, NDRG1, NEGR1, NELL2, NEURL1, NEURL1B, NEUROD2, NFIA, NGEF, NGF, NGFR, NHLH2, NIBAN3, NIN, NKD2, NLGN1, NLRC5, NMRK1, NOL3, NPAS2, NPFF, NPIPA2, NPIPA8, NPIPB15, NPM2, NPNT, NPR3, NPTN, NPTX1, NPTX2, NR4A2, NRCAM, NREP, NRG3, NRK, NRSN1, NRXN2, NSF, NSG2, NSMF, NT5DC1, NTRK2, NTRK3, NTSR1, NUAK1, NUDT17, NUMB, NXPH3, NXPH4, NYAP2, OCA2, OCM, OGDHL, OIT3, OLFM3, OPCML, OPRL1, OR6A2, OSBPL10, OSBPL3, OSBPL6, OVGP1, OXSM, P2RY11, PACRG, PACSIN1, PAK6, PALM2AKAP2, PANX2, PAPLN, PAPPA, PAPPA2, PAQR9, PARM1, PBX1, PCDHA1, PCDHAC1, PCK2, PCNX2, PCSK2, PCSK4, PCSK5, PCYOX1, PDE11A, PDE1A, PDE1C, PDE2A, PDE8B, PDGFC, PDIA2, PDIK1L, PDZD2, PEG3, PELI1, PEX5L, PFN3, PGAP3, PHACTR1, PHF24, PHLDA3, PHYHIP, PICK1, PIEZO2, PIGZ, PIK3C2G, PIM2, PITPNC1, PITPNM3, PKD1L1, PKDCC, PKHD1, PLCD4, PLCL1, PLCL2, PLCZ1, PLD6, PLEKHA5, PLEKHA6, PLEKHD1, PLEKHH2, PLG, PLIN4, PLK2, PLK5, PLPPR1, PLPPR4, PLPPR5, PLSCR5, PNCK, PNMA3, PNMA6A, PNMA8A, PNMA8B, PNMT, PNPLA3, PNPLA4, PNPLA7, POLR3G, POMGNT2, POSTN, POU2AF3, POU6F2, PPARG, PPARGC1A, PPEF1, PPEF2, PPFIA3, PPFIA4, PPM1E, PPM1H, PPM1J, PPM1L, PPM1M, PPP1R1A, PPP1R1B, PPP1R1C, PPP2R2C, PRB2, PRDM8, PRICKLE1, PRICKLE2, PRKAR2B, PRKCB, PRKCE, PRKCG, PRMT8, PRNP, PRR7, PRRG3, PRRT4, PRSS23, PRSS55, PRUNE2, PSD, PSD2, PSTK, PTCHD1, PTGES, PTGES3L, PTPN5, PTPRD, PTPRN, PTPRQ, PTPRR, PTPRU, PVALEF, PWWP3B, QDPR, QTRT1, RAB11FIP4, RAB15, RAB26, RAD51AP2, RALGPS2, RALYL, RAMP3, RAP1GAP, RAP1GAP2, RAP2A, RAPGEF5, RASAL1, RASGEF1A, RASGRF1, RASGRP2, RASL10B, RBFOX1, RBM24, RBM44, RBPJ, RCAN1, RCVRN, RECQL4, REEP2, REEP6, REP15, RERGL, RFLNB, RFPL2, RGMA, RGS6, RGS7, RGS7BP, RGS9, RHBDL1, RHBDL3, RHOV, RNF112, RNF125, RNF128, RNF207, RNF212, RNF212B, RNF227, ROBO2, ROPN1L, RPP40, RPRM, RPRML, RRAD, RRAS2, RSPH10B, RTN1, RTN4RL1, RUNDC3A, RWDD2A, RXFP1, RYR2, RYR3, SACK1B, SACK1H, SAXO2, SCD5, SCG5, SCN2A, SCN2B, SCN3B, SCN4B, SCUBE1, SEL1L3, SEMA3C, SEMA3E, SEMA3F, SEMA4A, SEMA6B, SEPTIN4, SERINC1, SERPINI1, SESN3, SEZ6, SFMBT1, SGCZ, SGMS1, SGSM1, SH2D4A, SH3GL2, SH3GL3, SHANK3, SHISA6, SHISA7, SHISA9, SHISAL1, SIAH3, SIK1, SIPA1L1, SIRT5, SKAP1, SKOR1, SLC12A5, SLC12A8, SLC15A5, SLC16A8, SLC17A7, SLC18B1, SLC1A6, SLC22A15, SLC24A2, SLC25A41, SLC26A1, SLC26A4, SLC26A8, SLC27A2, SLC30A8, SLC31A2, SLC34A2, SLC35F2, SLC35F3, SLC35F4, SLC35G1, SLC36A1, SLC38A1, SLC44A1, SLC44A3, SLC45A3, SLC4A10, SLC4A8, SLC52A1, SLC5A3, SLC5A8, SLC66A3, SLC6A17, SLC7A14, SLC8A2, SLC8A3, SLC9C1, SLC9C2, SLIT1, SLIT3, SLITRK1, SLITRK4, SLITRK5, SMARCA2, SMCO4, SMCR8, SMIM10L2B, SMIM20, SMIM43, SMKR1, SNED1, SNTG2, SNX31, SNX32, SNX7, SOBP, SOCS7, SORCS1, SOWAHB, SOX5, SPATA16, SPATA2, SPATA6L, SPATC1, SPEG, SPHK1, SPHKAP, SPINT2, SPOCK1, SPRN, SPTB, SPTBN4, SRSF8, SSBP3, SSX2IP, ST18, ST3GAL1, ST6GALNAC3, STAB2, STAC2, STAMBPL1, STARD10, STARD13, STARD5, STK32B, STOML1, STT3B, STUM, STX3, SULT1A1, SULT1A2, SULT4A1, SUSD4, SV2A, SVOP, SVOPL, SYCE1, SYCP2L, SYN2, SYN3, SYNGR3, SYNJ2, SYNPO2, SYNPR, SYP, SYT13, SYT16, SYT3, SYT5, SYT6, SYT7, TACR3, TARBP1, TAS1R3, TBC1D10A, TBC1D26, TBC1D8, TBKBP1, TBR1, TCHH, TDRD12, TDRD5, TDRD6, TECTA, TEKT2, TEKT3, TENM3, TENT5A, TEX11, TEX2, TFAP2E, TGM1, THSD7A, THY1, TIMP2, TJP3, TLCD4, TLE4, TMC2, TMC3, TMEM108, TMEM132A, TMEM132E, TMEM145, TMEM150C, TMEM151A, TMEM171, TMEM178A, TMEM191B, TMEM191C, TMEM232, TMEM238, TMEM271, TMEM54, TMEM59L, TMEM63C, TMEM74, TMEM74B, TMIE, TMPRSS13, TMPRSS7, TNFRSF6B, TNIK, TP53I11, TPBG, TPD52, TPO, TPPP, TRADD, TRAF3, TRH, TRIB1, TRIL, TRIM14, TRIM21, TRIM67, TRMT9B, TRPC7, TRPM3, TSGA10, TSHZ3, TSKU, TSPAN1, TSPAN2, TSPYL5, TTC23L, TTC39B, TTC9B, TTLL12, U2AF1L4, UBE2QL1, UCN, ULBP2, ULK3, UNC119, UNC13C, UNC80, USP2, USP51, USP6NL, UTRN, VCAN, VILL, VSNL1, VSTM2B, VSTM2L, VWC2, VWDE, VXN, WDR97, WNT10B, WNT2, WNT4, WNT7B, WSCD2, XK, XKR4, XKR8, XPR1, YPEL2, ZBTB38, ZBTB6, ZC3H12B, ZDHHC11B, ZDHHC22, ZFHX3, ZFPM2, ZFR2, ZFY, ZGLP1, ZIM2, ZMAT4, ZNF185, ZNF285, ZNF296, ZNF304, ZNF385B, ZNF446, ZNF467, ZNF470, ZNF530, ZNF534, ZNF575, ZNF658, ZNF783, ZNF804B, ZNF860, ZNF99, ZNRD2, ZNRF2
